Paper: PMC4949256
Gene lists read by software from the paper's tables and supplementary files (Rummagene). Names were converted to human gene symbols, whatever the organism studied; row order is not kept.

Column: fimmu-07-00275.nxml--Asymptomatic
Caption: expression of CXCL10, MCP-1, and IL-1β expression, although this did not reach significance (Table **3**)  Differential gene expression for established macrophage markers in symptomatic vs. asymptomatic human carotid plaquesNameCD14CD681CXCL10TNFαCCL22IL-10Dectin-1ABCA1CD163
Genes (7): ABCA1, IL10, CXCL10, CD14, CD163, CCL22, CD68
